Gene lists read by software from the paper's tables and supplementary files (Rummagene). Names were converted to human gene symbols, whatever the organism studied; row order is not kept.

Genes (14): ADPRHL1 AKR1C3 DCDC2 GCNT2 HPS4 HSD17B2 LIPI LRMDA MYO16 PRAMEF1 SEZ6L SNX31 TRPM1 ZNF418
Column: v1.xml-Table_1-Gene_Symbols

Paper: PMC13374025
